Gene lists read by software from the paper's tables and supplementary files (Rummagene). Names were converted to human gene symbols, whatever the organism studied; row order is not kept.

Genes (5): DPP4 GFAP MOG TGFBR2 AIF1
Column: 40478_2019_855_MOESM1_ESM.docx-0-Primary_antibody
Caption: Snap frozen tissue was sectioned (**1**)  Additional file 1. Supplementary Methods

Paper: PMC6907342
